Gene lists read by software from the paper's tables and supplementary files (Rummagene). Names were converted to human gene symbols, whatever the organism studied; row order is not kept.

Genes (6): ANXA7, INHBC, PDGFD, TCN2, TNFRSF1B, VSIR
Column: fcimb-14-1447327.nxml-Table_2-Protein

Genes (98): A1BG, ACP1, ADGRE5, ADIPOQ, ADORA1, AGER, AKR1A1, AKR7A3, AP2A2, APOF, ARL3, ATF6B, B3GNT2, BCAN, BTG2, C1RL, CAPG, CBR3, CD14, CHIT1, CNTN5, CPXM1, CRABP2, CREG1, CRYGD, CST4, CTSB, CXCL12, CYB5R1, EDIL3, EFEMP1, ELMO1, ENPP5, EPHB1, EPHB4, ERLN, EVL, FCRL4, GALNT16, GNLY, GOLM1, GSTP1, HEBP1, HLA-DQA2, HPCAL1, IGDCC4, IL16, KIAA1549L, KLHL12, KRT1, KRT72, KRT73, KRT74, KRT77, LLGL2, LYVE1, MAN1A2, MBL2, MICA, MIF4GD, MMAB, MMP7, MMP8, MRC2, MTHFS, MX1, MYO15B, MYOG, NEU1, NPTXR, NQO1, NUP85, PARVA, PDHX, PEBP1, PILRA, PLXNA1, POR, PPFIA4, PRKCA, PSG5, PSMB1, RECQL5, RFC4, SCGN, SLC25A19, SMIM5, SPINK1, ST6GALNAC6, TALDO1, TAPBP, TENM3, TIMP3, TIRAP, TRIM65, TSEN54, UNC13D, UNK
Column: Table5.xls-Pulmonary_tuberculosis-FUMA_fine_mapping_of_genes_identified_in_Pulmonary_tuberculosis

Genes (27): ADIPOQ, ADORA1, BTG2, CHIT1, CYB5R1, ERLN, KLHL12, KRT1, KRT72, KRT73, KRT74, KRT77, LLGL2, MIF4GD, MYO15B, MYOG, NUP85, PPFIA4, RECQL5, RFC4, SLC25A19, SMIM5, TENM3, TRIM65, TSEN54, UNC13D, UNK
Column: Table5.xls-Pulmonary_tuberculosis-Unnamed_1

Genes (378): ABCC2, ABHD5, ACACB, ACBD4, ADAM10, ADHFE1, ALDH1A2, ALDH5A1, ALG11, ALOX15, ANGPTL3, ANGPTL4, ANKDD1A, ANO10, APOA1, APOA5, APOB, APOC1, APOE, APOH, AQP9, ARHGAP27, ARL17A, ARL17B, ARRB2, ASF1A, ASPG, ASRGL1, ATE1, ATG4C, ATP13A1, ATP5MC2, ATP6V1B2, ATP7B, BAG5, BANK1, BBS2, BCAT2, BCL2L11, BEST1, BLK, BLOC1S2, BMERB1, BMF, BORCS8, BSPH1, BTN2A1, BTN3A2, BUD13, C17orf107, C4orf17, C4orf54, C6orf62, CA11, CAAP1, CABP5, CALCOCO1, CAMTA2, CARMIL1, CBLN3, CCDC32, CCNT2, CCSER1, CD300LG, CDC42SE2, CEP112, CEP85L, CETP, CFAP97D1, CHRNE, CHUK, CILP, CILP2, CKAP2, CMA1, COL14A1, CPA6, CPSF7, CPT1A, CRHR1, CRTAC1, CRX, CSGALNACT1, CTNNA2, CTSB, CWF19L1, CXCL16, CYP2C9, DAGLA, DARS1, DCAKD, DCPS, DGAT2, DHRS12, DNAJC1, DNMBP, DOCK7, DPYSL4, DUSP3, EFTUD2, EIF2AK4, EIF3C, EIF3CL, ENO3, EXOC6, FAAP20, FADS1, FADS2, FADS3, FAM167A, FAM184A, FDFT1, FEN1, FFAR4, FGF21, FOXRED1, FTH1, FUT1, FZD2, G6PC3, GALNT2, GATA4, GATAD2A, GLIS3, GMIP, GNGT2, GP1BA, GPD2, GPLD1, GZMB, H1-2, H2AZ2, H2BC5, HAPLN4, HELLS, HERPUD1, HEXIM2, HHEX, HIF1AN, HOXB2, HSD17B11, HSD17B13, HSD17B14, HSPA4, IFI35, IFT74, IGDCC3, IGF2R, IGHMBP2, ILF2, INCA1, INCENP, INTS10, IRF1, IRF2, IRS1, JMJD1C, KANSL1, KAZN, KCNT2, KCTD10, KHNYN, KIF1C, KIF26A, KIF3A, KLC1, KLHL8, LCT, LINC02210-CRHR1, LIPC, LPA, LPAR2, LPL, LRRC10B, LRRC19, LRRC27, LRRC37A, LRRC37A2, MAN1A1, MAP3K19, MAPT, MAU2, MCM6, MCM9, MCMDC2, MEF2C, MEIS2, MERTK, MINDY2, MINK1, MLLT10, MMAB, MMEL1, MOGAT2, MORN1, MPP2, MPP3, MRPL13, MRPL18, MRPL21, MRS2, MSRA, MT1E, MT1F, MT1X, MT2A, MT3, MTTP, MVK, MYH11, MYO1H, MYO3A, MYOF, MYRF, NAT2, NCAN, NDE1, NEBL, NECTIN2, NEIL2, NEK3, NLRC5, NMT1, NOC3L, NOMO1, NPIPA1, NPIPA2, NPIPA5, NPIPB6, NPR1, NRBF2, NSF, NTAN1, NTN5, NUCB1, NUDT9, NUP88, NYNRIN, OLFM4, P4HA2, PAFAH1B2, PARP16, PBX4, PCSK7, PDLIM1, PDLIM4, PDXDC1, PEX10, PFN1, PHB1, PHOSPHO1, PINX1, PKD2L1, PLAA, PLCH2, PLD2, PLEKHM1, PLG, PNPLA3, PPIA, PPP1R13B, PPP3CA, PRKCA, PRR13, PRXL2B, PTPN13, PWWP2B, R3HCC1L, R3HDM1, RAB3GAP1, RAB3IL1, RABEP1, RAD50, RASIP1, REEP3, RER1, RFXANK, RNF167, RPUSD4, RRN3, RTKN2, S100A12, S100A13, SAMM50, SAXO4, SBK1, SCGB1A1, SCGB1D1, SCGB1D2, SCGB2A1, SCIMP, SDHAF2, SDR39U1, SEC31B, SELENOW, SGCZ, SGF29, SGK3, SIDT2, SIK3, SIRAL1, SKIDA1, SLC12A3, SLC16A9, SLC17A1, SLC17A3, SLC17A4, SLC18A1, SLC22A1, SLC22A3, SLC22A4, SLC22A5, SLC25A11, SLC27A3, SLC39A1, SLC52A1, SLCO1A2, SLCO1B1, SNAPIN, SNRK, SNTB1, SOST, SOX5, SOX7, SP1, SPAG7, SPATA32, SPHK2, SPNS1, SPPL2C, SRP14, ST3GAL4, STH, STK32C, SUGP1, SUGP2, SULT1A2, SULT2A1, SULT2B1, SYT7, TAGLN, TARBP2, TBC1D12, TBKBP1, TCP1, TDP2, TDRD9, TEK, TESMIN, THBS1, TM6SF2, TMED4, TMEM161B, TMEM163, TMEM258, TOMM40, TPRX2, TRIM38, TRMT10A, TUFM, UBE3B, UBXN4, UGT2B17, USP1, UVRAG, VWCE, WNT3, XRCC3, YJEFN3, ZFP3, ZMIZ2, ZMYND15, ZNF232, ZNF365, ZNF486, ZNF652, ZPR1, ZRANB3
Column: Table5.xls-Asthma-FUMA_fine_mapping_of_genes_identified_in_Asthma

Genes (380): ABCC2, ABHD5, ACACB, ACBD4, ADAM10, ADHFE1, ALDH1A2, ALDH5A1, ALG11, ALOX15, ANGPTL3, ANGPTL4, ANKDD1A, ANO10, APOA1, APOA5, APOB, APOC1, APOE, APOH, AQP9, ARHGAP27, ARL17A, ARL17B, ARRB2, ASF1A, ASPG, ASRGL1, ATE1, ATG4C, ATP13A1, ATP5MC2, ATP6V1B2, ATP7B, BAG5, BANK1, BBS2, BCAT2, BCL2L11, BEST1, BLK, BLOC1S2, BMERB1, BMF, BORCS8, BORCS8-MEF2B, BSPH1, BTN2A1, BTN3A2, BUD13, C17orf107, C4orf17, C6orf62, C8orf44-SGK3, CA11, CAAP1, CABP5, CALCOCO1, CAMTA2, CARMIL1, CBLN3, CCDC32, CCNT2, CCSER1, CD300LG, CDC42SE2, CEP112, CEP85L, CETP, CFAP97D1, CHRNE, CHUK, CILP, CILP2, CKAP2, CMA1, COL14A1, CPA6, CPSF7, CPT1A, CRHR1, CRTAC1, CRX, CSGALNACT1, CTNNA2, CTSB, CWF19L1, CXCL16, CYP2C9, DAGLA, DARS1, DCAKD, DCPS, DGAT2, DHRS12, DNAJC1, DNMBP, DOCK7, DPYSL4, DUSP3, EFTUD2, EIF2AK4, EIF3C, EIF3CL, ENO3, EXOC6, FAAP20, FADS1, FADS2, FADS3, FAM167A, FAM184A, FDFT1, FEN1, FFAR4, FGF21, FOXRED1, FTH1, FUT1, FZD2, G6PC3, GALNT2, GATA4, GATAD2A, GLIS3, GMIP, GNGT2, GP1BA, GPD2, GPLD1, GZMB, H1-2, H2AZ2, H2BC5, H3C2, HAPLN4, HELLS, HERPUD1, HEXIM2, HHEX, HIF1AN, HOXB2, HSD17B11, HSD17B13, HSD17B14, HSPA4, IFI35, IFT74, IGDCC3, IGF2R, IGHMBP2, ILF2, INCA1, INCENP, INTS10, IRF1, IRF2, IRS1, JMJD1C, KANSL1, KAZN, KCNT2, KCTD10, KHNYN, KIF1C, KIF26A, KIF3A, KLC1, KLHL8, LCT, LIPC, LPA, LPAR2, LPL, LRRC10B, LRRC19, LRRC27, LRRC37A, LRRC37A2, MAN1A1, MAP3K19, MAPT, MAU2, MCM6, MCM9, MCMDC2, MEF2C, MEIS2, MERTK, MINDY2, MINK1, MLLT10, MMAB, MMEL1, MOGAT2, MORN1, MPP2, MPP3, MRPL13, MRPL18, MRPL21, MRS2, MSRA, MT1E, MT1F, MT1X, MT2A, MT3, MTTP, MVK, MYH11, MYO1H, MYO3A, MYOF, MYRF, NAT2, NCAN, NDE1, NEBL, NECTIN2, NEIL2, NEK3, NLRC5, NMT1, NOC3L, NOMO1, NPIPA1, NPIPA2, NPIPA5, NPIPB6, NPR1, NRBF2, NSF, NTAN1, NTN5, NUCB1, NUDT9, NUP88, NYNRIN, OLFM4, P4HA2, PAFAH1B2, PARP16, PBX4, PCSK7, PDLIM1, PDLIM4, PDXDC1, PEX10, PFN1, PHB1, PHOSPHO1, PINX1, PKD2L1, PLAA, PLCH2, PLD2, PLEKHM1, PLG, PNPLA3, PPIA, PPP1R13B, PPP3CA, PRKCA, PRR13, PRXL2B, PTPN13, PWWP2B, R3HCC1L, R3HDM1, RAB3GAP1, RAB3IL1, RABEP1, RAD50, RASIP1, REEP3, RER1, RFXANK, RNF167, RPUSD4, RRN3, RTKN2, S100A12, S100A13, SAMM50, SAXO4, SBK1, SCGB1A1, SCGB1D1, SCGB1D2, SCGB2A1, SCIMP, SDHAF2, SDR39U1, SEC31B, SELENOW, SGCZ, SGF29, SGK3, SIDT2, SIK3, SIRAL1, SKIDA1, SLC12A3, SLC16A9, SLC17A1, SLC17A3, SLC17A4, SLC18A1, SLC22A1, SLC22A3, SLC22A4, SLC22A5, SLC25A11, SLC27A3, SLC39A1, SLC52A1, SLCO1A2, SLCO1B1, SNAPIN, SNRK, SNTB1, SOD2, SOST, SOX5, SOX7, SP1, SPAG7, SPATA32, SPHK2, SPNS1, SPPL2C, SRP14, ST3GAL4, STH, STK32C, SUGP1, SUGP2, SULT1A2, SULT2A1, SULT2B1, SYT7, TAGLN, TARBP2, TBC1D12, TBKBP1, TCP1, TDP2, TDRD9, TEK, TESMIN, THBS1, TM6SF2, TMED4, TMEM161B, TMEM163, TMEM258, TOMM40, TPRX2, TRIM38, TRMT10A, TUFM, UBE3B, UBXN4, UGT2B17, USP1, UVRAG, VWCE, WNT3, XRCC3, YJEFN3, ZFP3, ZMIZ2, ZMYND15, ZNF232, ZNF365, ZNF486, ZNF652, ZPR1, ZRANB3
Column: Table5.xls-Asthma-Unnamed_1

Paper: PMC11420167
